Paper: PMC8046812
Gene lists read by software from the paper's tables and supplementary files (Rummagene). Names were converted to human gene symbols, whatever the organism studied; row order is not kept.

Column: 41598_2021_87486_MOESM1_ESM.docx-10-Gene
Caption: Supplementary Information
Genes (9): PTEN, PIK3CA, KRAS, ATM, APC, FBXW7, TP53, BRCA2, SMAD4

Column: 41598_2021_87486_MOESM1_ESM.docx-11-Gene; 41598_2021_87486_MOESM1_ESM.docx-12-Gene; 41598_2021_87486_MOESM1_ESM.docx-13-Mutations
Caption: Supplementary Information
Genes (9): APC, FBXW7, SMAD4, PIK3CA, NRAS, ATM, KRAS, BRAF, TP53

Column: 41598_2021_Article_87486.nxml--Mutations
Caption: stage (p = 0.03813). BRAF mutation was predominantly harbored by the presence of metastasis (0.04**2**)  Correlation of common gene mutations in CRC according to the clinicopathological data of our cohort1, 2RASNegativePositiveBRAFPIK3CATP53APCcSMAD4FBXW7ATM
Genes (6): PIK3CA, TP53, FBXW7, BRAF, SMAD4, ATM
